Paper: PMC8750680
Gene lists read by software from the paper's tables and supplementary files (Rummagene). Names were converted to human gene symbols, whatever the organism studied; row order is not kept.

Column: cancers-14-00074.nxml--Targets
Caption: them have already been successful in detecting gliomas in preclinical studies, as shown in **Table 1**  Immune-PET tracers for glioblastomaEGFREGFR and CD105EphA2CD47AC133VEGFCD146DII4MT1-MMP/MMP14TGFβFAPPD-1PD-L1CD8CD11bCD134
Genes (9): CD274, CD47, CD8A, EGFR, FAP, MCAM, PROM1, TNFRSF4, VEGFA
